Paper: PMC4531607
Source: Rummagene, which extracts columns of genes from supplementary tables. Genes are given as human symbols even where the study used another organism, and not in the table's order.

Column: kjim-18-1-13-3.nxml--Unnamed_0
Caption: HLA-DR was found in the positive group, but it was not statistically significant (p=0.06) (**Table 3**)  Comparison of immunophenotypic findings between AML1/ETO positive and negative group in AML and AML-M2positiveNoCD19CD13CD33CD45HLADRCD22
Genes (5): ANPEP, CD19, CD22, CD33, PTPRC
